Paper: PMC11956203
Gene lists read by software from the paper's tables and supplementary files (Rummagene). Names were converted to human gene symbols, whatever the organism studied; row order is not kept.

Column: 12943_2025_Article_2299.nxml-Table_1-Effect_Factors
Genes (19): CD44, CFL1, ITGB1, IMP3, KIT, IGFBP2, MAG, BCAR3, IL6, RTN4RL1, CELSR3, DKK1, NRP2, L1CAM, MIF, POFUT1, ITGB6, BSG, SLC7A11
